Gene lists read by software from the paper's tables and supplementary files (Rummagene). Names were converted to human gene symbols, whatever the organism studied; row order is not kept.

Genes (5): BGLAP COL1A1 GAPDH IBSP ITGA10
Column: KBIE_13_2079254.nxml--Gene_name
Caption: terms of the fold change in differential expression (P < 0.05) are listed in **Table 2**  Top 10 significantly differentially expressed proteins in the DM-F group/DM-S groupProtein nameAPOETMEM119MMP2FBLN1OR10G3CRISPLD2PHF12CENPVITGA10COL16A1

Genes (10): ALDH1B1 DCBLD2 ERAP2 IFIT1 IFIT3 KANK1 MSRB2 MX1 OAS2 TAGLN
Column: KBIE_13_2079254.nxml--Upregulated

Genes (10): APOE CENPV COL16A1 CRISPLD2 FBLN1 ITGA10 MMP2 OR10G3 PHF12 TMEM119
Column: KBIE_13_2079254.nxml--Unnamed_3

Paper: PMC9275886
